Gene lists read by software from the paper's tables and supplementary files (Rummagene). Names were converted to human gene symbols, whatever the organism studied; row order is not kept.

Genes (5): BCL11B, GRIN1, MAP2, NANOG, SLC17A7
Column: biomedicines-11-03313.nxml--Markers
Caption: USA. Lastly, we performed the gene expressions for the specific PCR primers listed in **Table 2**  List of primers for real-time quantitative PCR analysisTRA-1-60NANOGMAP2VGLUT1NMDAR1CTIP2

Paper: PMC10741135
